Paper: PMC10295928
Source: Rummagene, which extracts columns of genes from supplementary tables. Genes are given as human symbols even where the study used another organism, and not in the table's order.

Column: biomolecules-13-00877.pdf-0-Target
Genes (9): BCL6 BTG2 CDK4 CDK6 EGFR PDGFRB PRDX2 SESN1 TP53
